Source: Rummagene, which extracts columns of genes from supplementary tables. Genes are given as human symbols even where the study used another organism, and not in the table's order.

Genes (11): BCL2, BMP1, BMP3, BMP4, MMP1, MMP10, MMP13, MMP14, MMP16, MMP17, MYC
Column: MOL2-19-474-s001.pdf-1-symbol; MOL2-19-474-s001.pdf-1-geneID

Genes (98): ABTB3, ADCY8, ADGRF4, ADGRG1, AMOT, ANXA6, ARC, AREG, ARHGAP31, ARHGDIB, BCL2A1, BEX2, BMP6, CDKN1A, CHRNA1, CPLX1, CXCR4, CYP2J2, DGKG, DKK1, EFNB3, ENHO, F2RL2, FGF14, FGF18, FHIT, FRK, FSTL1, FZD7, GABBR1, GHR, GNG11, GPR4, GRM1, GUCY1A2, HEY1, HYOU1, IFI16, IFI27, IFI6, IFIH1, IL11, IL13RA2, IL1RN, IL20RB, IL7R, KDR, KISS1R, LEPR, LY96, MPP1, MT1F, MYZAP, NDRG4, NEURL1, NFATC2, NFATC4, NIM1K, NLGN4X, NOS3, PAPPA2, PDE2A, PDE3A, PDE8B, PECAM1, PGF, PIK3IP1, PSG9, PTCH1, PTGER2, PTPRR, RASIP1, RCAN2, RERG, RGS9, RHOJ, RNF43, RRAGD, SCG5, SCGB2A2, SCUBE3, SEMA3F, SEMA5A, SHH, SLC12A6, STARD8, STK32A, TCF7, TCF7L1, TGFB2, TLE2, TMEM170B, TNFAIP3, TRAF1, TRIM62, TSPEAR, WWC3, XRCC4
Column: MOL2-19-474-s002.xlsx-CELL_COMMUNICATION-CELL_COMMUNICATION; MOL2-19-474-s002.xlsx-CELL_COMMUNICATION-Unnamed_1

Genes (28): ANXA6, ATP8A2, CXCR4, DLX4, DMRT1, EFNB3, ERG, ETV1, FGF14, FGF18, FRK, FSTL1, IL7R, KDR, KRT20, KRT81, MANF, MYRF, NKX3-2, NR1H3, PDE3A, POF1B, ROBO4, RP1, SEMA3F, SEMA5A, SHH, SLITRK4
Column: MOL2-19-474-s002.xlsx-CELLULAR_DEVELOPMENTAL_PROCESS-CELLULAR_DEVELOPMENTAL_PROCESS; MOL2-19-474-s002.xlsx-CELLULAR_DEVELOPMENTAL_PROCESS-Unnamed_1

Genes (24): ANXA6, AREG, BCL2A1, BEX2, CCNA1, CDKN1A, CDKN1C, FBXL6, FGF14, FGF18, FHIT, IFI27, IFI6, IL11, IQGAP2, KITLG, MEI1, MYH14, PGF, PRUNE2, RAB11FIP4, SHOC1, SPHK1, TGFB2
Column: MOL2-19-474-s002.xlsx-CELL_GROWTH-CELL_GROWTH; MOL2-19-474-s002.xlsx-CELL_GROWTH-Unnamed_1

Genes (25): AMOT, ANXA6, CEACAM6, CXCR4, EVI2B, FGF14, FGF18, HEY1, HPSE, KDR, NLGN4X, PCDH1, PDE3A, PECAM1, PGF, PLEKHB1, POSTN, RBM24, ROBO4, SEMA3F, SEMA5A, TMEM47, TNFAIP3, WWC3, ZC4H2
Column: MOL2-19-474-s002.xlsx-CELL_LOCOMOTION-CELL_LOCOMOTION; MOL2-19-474-s002.xlsx-CELL_LOCOMOTION-Unnamed_1

Genes (12): ANK1, ARL4D, ATP6V0D2, CPLX1, GRAMD1B, MYZAP, NLGN4X, RAB11FIP4, RAB6B, SCAMP5, SH3GL2, WDR72
Column: MOL2-19-474-s002.xlsx-CELLULAR_LOCALIZATION-CELLULAR_LOCALIZATION; MOL2-19-474-s002.xlsx-CELLULAR_LOCALIZATION-Unnamed_1

Genes (41): ABTB3, ANXA6, AREG, ARHGAP31, ARHGDIB, BEX2, BMP6, CXCR4, FGF18, FRK, FZD7, GHR, GNG11, GPR4, GRM1, HYOU1, IFI27, IL13RA2, IL1RN, IL20RB, IL7R, KDR, KISS1R, MYZAP, NFATC2, NOS3, PAPPA2, PDE3A, PDE8B, PECAM1, PTGER2, PTPRR, RCAN2, RERG, RHOJ, SCUBE3, SEMA3F, SEMA5A, STK32A, TCF7, TRAF1
Column: MOL2-19-474-s002.xlsx-SIGNAL_TRANSDUCTION-SIGNAL_TRANSDUCTION; MOL2-19-474-s002.xlsx-SIGNAL_TRANSDUCTION-Unnamed_1

Paper: PMC11793009
